Paper: PMC6327679
Gene lists read by software from the paper's tables and supplementary files (Rummagene). Names were converted to human gene symbols, whatever the organism studied; row order is not kept.

Column: etm-17-02-1282.nxml--Unnamed_0
Caption: Primer 5.0 software (Premier Biosoft International, Palo Alto, CA, USA) and are listed in **Table I**  Sequences of primers used in the present studyGeneCD36PPARαSREBP1LIPIN1LIPIN2DGAT1DGAT2CPT1CPT2ACOX1HADHA18S rRNA
Genes (7): ACOX1, CD36, CPT2, DGAT1, DGAT2, HADHA, SREBF1
